Source: Rummagene, which extracts columns of genes from supplementary tables. Genes are given as human symbols even where the study used another organism, and not in the table's order.

Genes (8): TGFBR1, SOX11, C2CD4B, CXCR4, MYO1G, PRSS12, CYP17A1, CD79A
Column: elife-92991.nxml-Appendix_1_table_2-Gene; elife-92991-fig6-data1.xlsx-Sheet1-target_gene

Genes (9): MYO1G, CYP17A1, CD79A, SOX11, C2CD4B, PRSS12, CXCR4, GAPDH, TGFBR1
Column: elife-92991-fig6-data3.xlsx-Sheet1-target_gene

Paper: PMC12795505
